Paper: PMC11867523
Gene lists read by software from the paper's tables and supplementary files (Rummagene). Names were converted to human gene symbols, whatever the organism studied; row order is not kept.

Column: mmc1.docx-2-Gene
Genes (9): ATM GNAS KRAS MUC16 SMAD2 SMAD4 TGFBR2 TP53 TTN
